Source: Rummagene, which extracts columns of genes from supplementary tables. Genes are given as human symbols even where the study used another organism, and not in the table's order.

Genes (13): IDS NAGLU GALNS ARSK GUSB ARSB IDUA GLB1 SGSH GNS VPS33A HGSNAT HYAL1
Column: ijms-25-01113.nxml-Table_1-Gene

Paper: PMC10816168
